Paper: PMC7919283
Source: Rummagene, which extracts columns of genes from supplementary tables. Genes are given as human symbols even where the study used another organism, and not in the table's order.

Column: cancers-13-00813.nxml--Antigen
Caption: To summarize, **Table 1**  Non-comprehensive list of antigens involved in auto-antibody production in cancer14-3-3ζACTR3AEG-1AHSGALDH1B1ALKALMS1Annexin-1Colorectal cancerATP1A4BCL7ABCORC1DC12orf54CA125Ovarian cancerCA19-9CAGECAMSAP2CCDC155CCL18CCNB1CD25CEACENPF62.67%CREB3CRYMCT47ACTAG1Lung cancerCTAG2CXCL1Cyclin B1Cytokeratin 20DDX4DDX53EFCAB2ENO1ERP44FSCN1FATE1FXR1GAGE7Galectin1GAPDHGBU4-5GCC2GNA11GNASGPR78GREM1GRP78HCA25aHCC-22-5 (SMP30)HCC1HDAC7AHE4HMGB3HOXA7HRNRHSF1Hspa4Hsp40Hsp60Hsp70Esophageal cancerHuD *IGF2BP2IGHG4IL8IMP1Kelch-like protein 11 *KIF13BKM-HN-1KocLIN28BLmyc2Ma *Paraneoplastic antigen Ma2MAGEA1MAGEA4MAGEA3MAGEB1MAGEC1MAGEC2MDM2MED14MGMTMMP-7MNRR1 (CHCHD2)MPB-1MRPL46MSH2MTERF4MUC1MUC17MycLiver cancerNPM1NUDT11NY-ESO-1 *Colorectalp16Gastric cancerp53Angiosarcomap62p90PAGE3PAX5PGP9.5PI3KPPP1CPrxVIPSIP1PTCH1PTENPVRRalARhoGDIRPS6KA5SMG1SOX2SP17SPAG9SPARCSTAT6Sui1SurvivinTa proteins *TALDO1TgTIMELESSTIZ(ZNF675)TM4SF1TNS1TOP1TOP2ATRIM21 *TRIM33 *TRIM39TUBA1CUQCRC186.49%VCXVEGFVEGFR1
Genes (93): TRIM39 PSIP1 MGMT SOX2 ALMS1 MMP7 CXCL1 DDX4 MAGEA4 WFDC2 MTERF4 FSCN1 AHSG PAGE3 MDM2 MAGEA1 CCDC110 MUC1 GNAS STAT6 TUBA1C UQCRC1 GPR78 PTCH1 HSF1 UCHL1 TNS1 RPS6KA5 CCNB1 MRPL46 HMGB3 KIF13B NPM1 SPARC CENPF VEGFA PAX5 HRNR BCOR CTAG1B ALK DDX53 MAGEC1 MAGEC2 TOP2A HOXA7 PVR PTEN MED14 MAGEA3 CREB3 ALDH1B1 TOP1 CXCL8 MSH2 GREM1 FATE1 CAMSAP2 C1D HSPA5 TALDO1 HDAC7 DRC8 BCL7A ZNF675 ACTR3 KASH5 DNAJB1 MTDH FXR1 SMG1 CCL18 GCC2 IGF2BP2 GAPDH TM4SF1 CTAG2 ATP1A4 LYLDT1 NUDT11 TIMELESS MAGEB1 MUC16 GNA11 LIN28B FLT1 ENO1 GAGE7 SPAG9 CRYM MUC17 ERP44 VCX
